Paper: PMC11358006
Gene lists read by software from the paper's tables and supplementary files (Rummagene). Names were converted to human gene symbols, whatever the organism studied; row order is not kept.

Column: 44161_2023_411_MOESM15_ESM.xlsx-Fig_6b-Unnamed_1
Genes (6): AKT1 CHEK1 PAK2 PRRT2 RPS6KA1 RPS6KB1
